Source: Rummagene, which extracts columns of genes from supplementary tables. Genes are given as human symbols even where the study used another organism, and not in the table's order.

Genes (6): CCL2 CCL5 CX3CL1 IL6 LBP VCAM1
Column: sj-docx-1-pkn-10.1177_1877718X261499246.docx-0-Analyte

Paper: PMC13785152
